Paper: PMC11914714
Source: Rummagene, which extracts columns of genes from supplementary tables. Genes are given as human symbols even where the study used another organism, and not in the table's order.

Column: znaf054_supplementary_data.docx-3-Unnamed_0
Genes (9): ARID1A BRAF ERBB2 FGFR2 KRAS MSH6 MYC PTEN SMAD4
